Paper: PMC12256893
Gene lists read by software from the paper's tables and supplementary files (Rummagene). Names were converted to human gene symbols, whatever the organism studied; row order is not kept.

Column: mmc2.xlsx-Table_S7-Table_S7_Protein-protein_interaction_counts_for_multi-detected_OMIM_CpD_proteins_containing_CpD-_cysteine_lysine_and_tyrosine_positions
Genes (165): ACTB, ACTN1, ACTN4, ADSL, AHCY, AIMP2, AK1, AKT2, AKT3, ALDOA, ANXA11, AP3D1, APRT, ARCN1, ARF1, ARHGDIA, ARPC1B, ASNS, ATIC, ATP6V1A, BAG3, BLVRA, CAD, CCT5, CDC73, CFL2, CHD4, CLTC, CNBP, COASY, COG1, COPA, COPB1, COPB2, CTPS1, CUL3, CYB5R3, DCPS, DCTN1, DCXR, DDX3X, DDX6, DNAJB6, DNM2, DNMT1, DYNC1H1, ECHS1, EDC3, EEF1A2, EEF2, EIF4A3, ELP1, ENO3, FARSA, FH, FHL1, FLNA, FLNB, FLNC, FTO, FUS, G6PD, GANAB, GDI1, GFPT1, GLUL, GPI, HADH, HCFC1, HINT1, HK1, HMGB3, HNRNPA1, HNRNPH2, HNRNPK, HNRNPU, HPRT1, HSD17B10, HSPA9, HSPD1, HUWE1, HYOU1, LDHA, LMNA, MAGED2, MAPK1, MCM4, MCM5, MDH1, MESD, MRE11, MSH6, MSN, MVD, MYH9, NAA10, NAA15, NAXE, NCAPD2, NCAPH, NDRG1, NHLRC2, NSUN2, P4HB, PABPN1, PCNA, PDXK, PFKM, PGM3, PLAA, PLPBP, PLS3, PNP, PNPO, POLD1, PPA2, PPP1CB, PPP2CA, PPP2R1A, PQBP1, PRDX1, PRKDC, PRPF8, PRPS1, PSAT1, PSMG2, PTPN11, PYGL, RAB7A, RAC1, RBPJ, RDX, RNASEH2A, RNASEH2B, RPL5, SAMHD1, SEC23B, SHMT2, SMC1A, SNRNP200, SORD, SPART, STAT1, TBC1D23, TKT, TUBA1A, TUBA4A, TUBB, TUBB2B, TUBB3, TUBB6, UBA1, UBA5, UBE2T, UMPS, UROD, USP7, USP9X, VCP, VIM, VPS35, VPS4A, WBP2, WDR1, YWHAG

Column: mmc2.xlsx-Table_S12-Unnamed_4
Genes (28): ACTN1, ACTN4, ADSL, AHCY, AK1, APRT, DDX3X, DNM2, ECHS1, FH, G6PD, GPI, HNRNPA1, HSD17B10, HSPA9, HSPD1, LMNA, PGK1, PPP2R1A, PQBP1, PSAT1, PYGL, RNASEH2B, TKT, TUBB3, UBA5, UROD, YWHAG
